Paper: PMC5086852
Source: Rummagene, which extracts columns of genes from supplementary tables. Genes are given as human symbols even where the study used another organism, and not in the table's order.

Column: srep36132.nxml--Gene_Symbol
Caption: HNSCC cell lines. As expected, protein phosphorylation pattern was heterogeneous across HNSCC cell lines (**Table 1**)  A partial list of hyperphosphorylated proteins in at least four cell linesCDK1CAV1LYNEGFRMPZL1EPHA2PTPN11DYRK1ACTNND1ANXA2
Genes (10): ANXA2 CTNND1 LYN DYRK1A CDK1 CAV1 EPHA2 EGFR PTPN11 MPZL1
